Paper: PMC10184345
Gene lists read by software from the paper's tables and supplementary files (Rummagene). Names were converted to human gene symbols, whatever the organism studied; row order is not kept.

Column: 12967_2023_4086_MOESM3_ESM.xls-Supp_Table_2-Unnamed_0
Caption: We used two approaches of supervised classification (Additional file 1: Fig. S**3**)  Additional file 3: Table S2: 493 Common genes from unsupervised classification and supervised clustering based on miR-200 s (miR-429) expression
Genes (1289): A1CF, AADAC, AARD, ABCA12, ABCA13, ABCA4, ABCC2, ABO, ACADL, ACAN, ACE2, ACHE, ACKR2, ACOXL, ADAM12, ADAMDEC1, ADAMTS16, ADAMTS4, ADAMTS8, ADCY5, ADCYAP1, ADGB, ADGRB3, ADGRD1, ADGRF1, ADGRL3, ADGRV1, ADH1B, ADH1C, ADM, ADORA1, ADRA2A, ADRB1, AGBL1, AGER, AGR2, AGR3, AGT, AHNAK2, AIM2, AK4, AK7, AKR1B10, AKR1C1, AKR1C2, AKR1C3, AKR7A3, AKR7L, ALB, ALDH1L1, ALDH3A1, ALDH3B2, ALKAL2, ALOX15, ALOX15B, ALPG, ALPK2, ALPL, AMBP, AMN, AMPH, ANGPTL4, ANKRD1, ANKRD18B, ANKRD29, ANKRD34B, ANKRD45, ANKRD66, ANKS4B, ANPEP, ANXA10, AOC1, APCDD1L, APOC2, APOD, APOH, AQP1, AQP3, AQP4, AQP5, AQP7, AREG, ARHGAP40, ARHGEF4, ARL14, ARMC3, ARSL, ARX, ASCL1, ASPG, ASPHD1, ASPN, ATF3, ATG9B, ATOH8, ATP10B, ATP12A, ATP13A4, ATP1A2, ATP1B1, ATP2C2, ATP6V0A4, ATP6V1C2, AZGP1, B3GALT2, B3GALT5, B3GAT1, B3GNT3, B3GNT6, B3GNT7, B4GALNT2, B4GALNT4, BAALC, BAAT, BAMBI, BARX1, BARX2, BCAS1, BCL2L15, BEX1, BHMT2, BIRC5, BIRC7, BMP3, BMP6, BMPR1B, BNIPL, BPIFA1, BPIFA2, BPIFB1, BPIFB2, BRDT, BRINP1, BTNL9, C11orf16, C16orf89, C1QL2, C1QTNF7, C1orf116, C2CD4A, C2orf72, C4BPA, C4BPB, C6, C6orf118, C7, C7orf57, C9orf152, CA10, CA12, CA2, CA3, CA4, CA8, CA9, CABP4, CABYR, CACNA2D2, CACNG4, CACNG6, CADM2, CADM3, CALB1, CALCA, CALML3, CALY, CAMK2B, CAPN13, CAPN6, CAPN9, CAPSL, CARD14, CASR, CATSPERT, CBR1, CBR3, CBX2, CCDC144A, CCDC160, CCDC17, CCDC181, CCDC187, CCDC190, CCDC198, CCDC39, CCDC60, CCL11, CCL13, CCL14, CCL17, CCL18, CCL19, CCL2, CCL20, CCL28, CCL3L1, CCL3L3, CCL4L2, CCNP, CCZ1B, CD164L2, CD177, CD19, CD1A, CD207, CD24, CD79A, CDA, CDH15, CDH17, CDH26, CDHR3, CDHR4, CDKL2, CDKN2A, CEACAM5, CEACAM6, CEMIP, CES1, CES3, CFAP100, CFAP126, CFAP144, CFAP157, CFAP210, CFAP221, CFAP276, CFAP43, CFAP45, CFAP46, CFAP47, CFAP57, CFAP65, CFAP73, CFAP74, CFAP90, CFAP91, CFTR, CGA, CGREF1, CHGA, CHGB, CHI3L1, CHIA, CHIT1, CHL1, CHRDL1, CHRM3, CHRNA1, CHRNA5, CHRNA9, CHST1, CHST6, CHST9, CIBAR2, CILP, CILP2, CIMIP1, CIT, CKMT1A, CKMT1B, CLCA1, CLDN10, CLDN18, CLDN2, CLDN3, CLDN6, CLEC4E, CLGN, CLIC6, CLSTN2, CLTRN, CLU, CLXN, CMBL, CNGA3, CNGB1, CNMD, CNNM1, CNTN3, CNTN6, CNTNAP2, COL10A1, COL11A1, COL11A2, COL12A1, COL17A1, COL1A1, COL22A1, COL25A1, COL28A1, COL3A1, COL6A6, COMP, COXFA4L3, CP, CPA3, CPB2, CPLX2, CPS1, CR2, CRABP1, CRABP2, CRLF1, CRTAC1, CRYM, CSF3, CSMD2, CST1, CST4, CST6, CT83, CTAG2, CTHRC1, CTNND2, CTSE, CTSG, CTSV, CTXND1, CXCL1, CXCL10, CXCL11, CXCL13, CXCL14, CXCL17, CXCL5, CXCL6, CXCL8, CXCL9, CXXC4, CYP24A1, CYP27C1, CYP2B6, CYP2C18, CYP3A5, CYP4B1, CYP4F11, CYP4F12, CYP4F3, CYP4X1, DACT2, DCDC1, DCDC2, DDC, DDIT4L, DDX3Y, DDX43, DEFA5, DEFB1, DEGS2, DERL3, DES, DHRS2, DIO2, DIRAS3, DKK1, DLEC1, DLGAP1, DLGAP5, DLK1, DLL3, DLX3, DLX6, DMBT1, DMBX1, DMRTA1, DMRTA2, DNAAF1, DNAH10, DNAH11, DNAH12, DNAH2, DNAH3, DNAH9, DNAI1, DNAI2, DNAI3, DNAJC12, DNAJC22, DNER, DOC2A, DOC2B, DOCK3, DPP10, DPP4, DRC1, DRC11, DRC2, DRC7, DSC3, DTHD1, DUOX1, DUOX2, DUOXA1, DUSP4, DYDC2, ECRG4, ECT2L, EEF1A2, EFHC2, EFHD1, EFR3B, EGF, EGLN3, EIF1AY, ELAPOR1, ELF5, ELFN2, ENKUR, ENO3, ENPP3, ENTPD8, EPN3, EPS8L3, ERBB4, EREG, ERICH3, ERICH5, ERN2, ESM1, ESPN, ESRRG, ESYT3, EVPLL, EYA2, EYA4, F5, FA2H, FABP4, FABP6, FAIM2, FAM133A, FAM167A, FAM177B, FAM178B, FAM184B, FAM216B, FAM228A, FAM3B, FAM3D, FAM81B, FAT3, FCGBP, FCGR3B, FCN3, FCRL2, FCRL5, FCRLA, FDCSP, FER1L6, FEZF1, FGA, FGB, FGF13, FGF14, FGF18, FGF19, FGF9, FGFBP1, FGFR3, FGG, FGL1, FHL1, FHOD3, FMO5, FNDC1, FOLR1, FOSB, FOSL1, FOXA2, FOXA3, FOXB1, FOXD1, FOXE1, FOXJ1, FOXQ1, FREM2, FRMPD2, FSIP2, FST, FSTL4, FUT2, FUT6, FUT9, FXYD1, FXYD2, FXYD3, FYB2, FZD10, GABBR2, GABRB3, GABRG3, GABRP, GALNT14, GAS2L2, GATD3, GCNT3, GDA, GDF15, GEM, GFRA1, GFRA3, GGT6, GGTLC1, GJB1, GJB2, GJB3, GJB6, GKN2, GLB1L3, GLDN, GLRA3, GNG4, GOLGA7B, GP2, GPAT2, GPC5, GPC6, GPD1, GPIHBP1, GPR158, GPR37, GPR87, GPT2, GPX2, GRB14, GREB1, GREB1L, GREM1, GREM2, GRIA1, GRIK2, GRIN2A, GRM4, GRP, GSDMC, GSTA1, GSTA2, GTF2H2, GZMB, H1-5, H2AC14, H2AC8, H2BC8, HABP2, HAMP, HAS1, HAS3, HBA1, HBA2, HBB, HCAR1, HCAR2, HES6, HGD, HHATL, HHIP, HHIPL2, HHLA2, HIF3A, HKDC1, HLF, HMGA2, HMGB3, HMGCS2, HNF4A, HOATZ, HOPX, HORMAD1, HOXA10, HOXB8, HOXB9, HOXC10, HOXC11, HOXC6, HOXC8, HOXC9, HOXD1, HOXD10, HP, HPGD, HPN, HPSE2, HS3ST2, HS3ST5, HS6ST2, HSD17B13, HSD17B2, HSD17B6, HTR3A, HYAL1, HYDIN, IBSP, ICAM4, ID3, IDO1, IFI44L, IGF2, IGF2BP1, IGF2BP3, IGFBP2, IGFBP3, IGFBP6, IGFL2, IGFN1, IGLL5, IGSF10, IL1R2, IL31RA, IL36RN, IL37, IL6, INHA, INHBB, INMT, INSL4, IP6K3, IRF4, IRX1, IRX2, IRX5, IRX6, ISL1, ITGA11, ITGB8, ITIH2, ITPKA, ITPRID1, IVL, IYD, JAKMIP3, JCHAIN, JPH3, KBTBD12, KCND2, KCNE4, KCNJ11, KCNJ15, KCNK1, KCNK17, KCNK3, KCNMB4, KCNN4, KCNQ5, KDM5D, KIAA0319, KIAA2012, KIF12, KIF19, KIF1A, KISS1R, KIT, KLB, KLC3, KLHDC7B, KLK10, KLK11, KLK12, KLK6, KLK7, KLK8, KLRG2, KNDC1, KRT13, KRT14, KRT15, KRT16, KRT17, KRT4, KRT5, KRT6A, KRT81, LAIR2, LAMP3, LCN2, LDB3, LDLRAD1, LEMD1, LGALS4, LGALS9C, LGI2, LGI3, LGSN, LHX9, LIPH, LOXL4, LPAR3, LRAT, LRP2, LRRC10B, LRRC15, LRRC26, LRRC31, LRRC36, LRRC4, LRRC46, LRRC71, LRRC74B, LRRIQ1, LRRK2, LRRN1, LRRN4, LTF, LUZP2, LY6D, LY6K, LYPD1, LYPD3, LYPD6B, MAB21L3, MAB21L4, MAK, MAMDC2, MAP2, MAP3K19, MAP7D2, MAPK8IP2, MARCHF10, MARCO, MB, MCEMP1, MEDAG, MEGF11, MET, MEX3A, MFAP4, MFAP5, MIA, MIXL1, MMEL1, MMP1, MMP10, MMP11, MMP12, MMP13, MMP28, MMP7, MMP9, MNX1, MS4A1, MS4A15, MS4A8, MSLN, MSMB, MT1G, MT1M, MTARC1, MTMR7, MUC13, MUC15, MUC16, MUC2, MUC21, MUC3A, MUC4, MUC5AC, MUC5B, MUC6, MUCL3, MYBL2, MYBPH, MYBPHL, MYCN, MYEOV, MYO3B, MYOCD, MYRF, MYRIP, MYT1, MZB1, NAPSA, NCAM1, NCCRP1, NDNF, NECAB1, NEFH, NEFL, NEIL3, NEK2, NEK5, NELL1, NETO1, NEURL1, NEUROD1, NEXMIF, NGEF, NIBAN3, NLGN4Y, NLRP2, NMNAT2, NMU, NOMO3, NOS1, NOVA1, NOX5, NPAS3, NPC1L1, NPIPB15, NPTX1, NPTX2, NPW, NQO1, NR0B1, NR0B2, NR4A1, NR4A2, NR4A3, NRGN, NRK, NTN1, NTS, NUP210L, NUPR2, NWD1, NXPH4, NYAP2, ODAD1, ODAD2, ODC1, OGN, OLFM4, OMD, ONECUT1, ONECUT2, ONECUT3, OPRD1, OSGIN1, P2RY6, PADI1, PADI3, PAEP, PAK3, PALM3, PAX5, PAX7, PAX9, PBK, PCDH20, PCOLCE2, PCP4, PCP4L1, PCSK1, PCSK1N, PCSK2, PDE10A, PDE1C, PDZK1IP1, PDZRN4, PEBP4, PEG10, PENK, PF4, PGC, PGCKA1, PHACTR3, PHGDH, PHGR1, PHOX2B, PI15, PI3, PIGR, PIK3C2G, PIP, PITX1, PITX2, PKD1L2, PKHD1, PKP1, PKP2, PLA2G10, PLA2G1B, PLA2G2A, PLA2G2D, PLA2G4A, PLA2G4E, PLA2G4F, PLAU, PLCXD3, PLD5, PLEKHG4B, PLEKHS1, PLPP4, PLPPR1, PLXNB3, PNMA3, PNMA5, PNMA6A, PNMA8A, PNOC, PODNL1, PODXL2, POF1B, PON3, POSTN, POTEE, POU2AF1, POU3F2, POU4F1, POU5F1, POU6F2, PPARGC1A, PPP1R14D, PPP1R1B, PPP2R2C, PRAME, PRB3, PRB4, PRDM16, PRG4, PRLR, PRMT8, PROC, PROM1, PRR15, PRR29, PRRX2, PRSS12, PRSS2, PRSS21, PRSS3, PRSS50, PRUNE2, PSCA, PTGS2, PTHLH, PTN, PTPRH, PTPRT, PTPRZ1, PWP2, PWWP3B, QPCT, RAB3B, RAP1GAP, RASD1, RASGRF1, RASL11B, RASSF10, RASSF9, RBFOX1, RBP4, REG1A, REG4, RERGL, RET, RETN, RGS17, RGS6, RGS7, RHOV, RIMBP2, RIMS1, RIMS2, RIMS4, RIPPLY3, RND1, RNF128, RNF183, RNF212, RNF39, ROBO2, RORC, ROS1, RP1, RPS28, RPS4Y1, RSPH1, RSPH4A, RSPO2, RSPO3, RYR3, S100A12, S100A14, S100A2, S100A7, S100A8, S100A9, S100B, S100P, SAA1, SAA2, SAA4, SACK1A, SACK1B, SALL4, SCARA5, SCEL, SCG2, SCG3, SCG5, SCGB1A1, SCGB2A1, SCGB3A1, SCGB3A2, SCIN, SCN1A, SCN2A, SCN3A, SCN4A, SCN7A, SCN8A, SCTR, SCUBE3, SDCBP2, SDR16C5, SDS, SEC14L6, SELE, SEMA3A, SEMA3E, SERPINA3, SERPINA4, SERPINA5, SERPINB3, SERPINB5, SERPIND1, SERPINE1, SERPINF2, SERPINI2, SERTAD4, SFRP1, SFRP2, SFRP4, SFTPA1, SFTPA2, SFTPB, SFTPC, SFTPD, SGCA, SH3RF2, SHH, SHISA2, SHISA3, SHOC1, SHOX2, SIGLEC12, SIM2, SIX1, SIX3, SLAMF7, SLC13A2, SLC14A2, SLC15A1, SLC16A12, SLC16A14, SLC16A4, SLC16A9, SLC1A7, SLC22A3, SLC22A31, SLC26A4, SLC26A9, SLC27A2, SLC28A2, SLC28A3, SLC29A4, SLC2A5, SLC30A3, SLC34A2, SLC38A11, SLC44A4, SLC44A5, SLC46A2, SLC4A11, SLC5A1, SLC5A12, SLC5A5, SLC5A8, SLC60A1, SLC6A14, SLC6A20, SLC6A3, SLC6A4, SLC7A10, SLC7A11, SLC7A2, SLC9A2, SLCO1A2, SLCO1B3, SLCO4A1, SLCO4C1, SLITRK4, SLITRK5, SLITRK6, SLPI, SLURP2, SMC1B, SMIM24, SMIM31, SMKR1, SMOC1, SMPD4, SNCG, SNTN, SORBS2, SORCS2, SOX11, SOX2, SOX9, SP8, SPAG17, SPAG6, SPATA18, SPDEF, SPINK1, SPINK13, SPINK2, SPINK4, SPINK5, SPMIP6, SPMIP8, SPOCK1, SPOCK3, SPP1, SPRR1B, SPRR2A, SPRR2D, SPRR2F, SPRR3, SPTB, SPTSSB, SRPK3, SRXN1, SST, ST6GAL2, ST6GALNAC1, STC1, STEAP1, STEAP4, STMND1, STRA6, STRIP2, STUM, SULF1, SUSD2, SUSD4, SYCE1, SYCP2, SYT1, SYT12, SYT13, SYT16, SYT2, SYT5, SYT7, SYT8, SYTL5, TAC4, TBX15, TCHH, TCIM, TCN1, TDO2, TDRD1, TDRD5, TEKT1, TENM1, TESC, TF, TFAP2A, TFAP2D, TFCP2L1, TFF1, TFF2, TFF3, TFPI2, THBS2, TINCR, TM4SF4, TM4SF5, TMED6, TMEM100, TMEM130, TMEM139, TMEM158, TMEM178B, TMEM190, TMEM212, TMEM213, TMEM229A, TMEM232, TMEM35A, TMEM40, TMEM59L, TMEM63C, TMPRSS11E, TMPRSS3, TMPRSS4, TMPRSS6, TNC, TNFRSF13B, TNFRSF13C, TNFRSF17, TNNC2, TNNI2, TNNI3, TNNT1, TNS4, TOX3, TP63, TPPP3, TPSAB1, TPSB2, TPSD1, TREM1, TRIM29, TRIM31, TRIM54, TRIM9, TRNP1, TRPM5, TRPM8, TSPAN1, TSPAN11, TSPAN15, TSPAN7, TSPAN8, TTC29, TTLL9, TTR, TUBA3C, TUBB2B, TUBB3, TWIST1, UBD, UBE2C, UBXN10, UCHL1, UCN3, UGT1A1, UGT1A10, UGT1A3, UGT1A4, UGT1A5, UGT1A6, UGT1A7, UGT1A8, UGT1A9, UGT2B11, UGT2B15, UGT8, UMODL1, UNC13C, UNC5CL, UPK1B, UPK2, USH1C, USP9Y, UTY, VEGFD, VEPH1, VGF, VGLL1, VIL1, VMO1, VNN1, VPREB3, VSIG1, VSIG10L, VSIG2, VSTM2L, VTCN1, VWA3A, VWDE, WDR49, WDR72, WFDC10B, WFDC3, WIF1, WNK3, WNT4, XAGE2, XDH, XIRP1, XKRX, YBX2, ZBBX, ZBTB16, ZDHHC11B, ZFR2, ZFY, ZG16B, ZIC1, ZMAT4, ZMYND10, ZNF114, ZNF385B, ZNF486, ZNF750

Column: 12967_2023_4086_MOESM3_ESM.xls-Supp_Table_2-Unnamed_1
Genes (1329): AAMDC, ABCA12, ABCB6, ABCG2, ABHD17C, ABL2, ABO, ABTB3, ACAN, ACBD4, ACE2, ACKR3, ACOT7, ACOX2, ACOXL, ACSL1, ACSS1, ACTL10, ACY3, ADAM12, ADAM28, ADAM33, ADAMDEC1, ADAMTS16, ADAMTS2, ADAMTS3, ADAMTS4, ADAMTS5, ADAMTS8, ADAMTSL4, ADCY5, ADGRE2, ADGRF1, ADGRF4, ADGRF5, ADGRG2, ADGRV1, ADM, ADM2, ADPRHL1, ADRA2A, ADSS1, AEBP1, AGAP2, AGBL2, AGER, AGFG1, AGR2, AGR3, AGRN, AHRR, AIM2, AKAP12, AKIRIN2, AKR1B1, AKR1B10, AKR1C1, AKR1C2, AKR1C3, AKR7A3, AKR7L, AKT3, ALDH1A1, ALDH1A3, ALDH1L2, ALDH3A1, ALPK2, AMN, AMOT, ANG, ANGPT1, ANGPT2, ANGPTL2, ANGPTL4, ANKH, ANKRD65, ANO1, ANO5, ANO7, ANTXR1, ANXA1, ANXA3, ANXA4, AOC1, APCDD1L, APLP1, APOD, AQP1, AQP3, AQP4, AQP5, AQP7, AREG, ARHGAP44, ARHGAP8, ARHGEF16, ARHGEF19, ARHGEF37, ARHGEF39, ARHGEF4, ARL11, ASCL1, ASCL2, ASIC3, ASPN, ASRGL1, ATAD3A, ATF3, ATG9B, ATP10B, ATP1A1, ATP1B1, ATP1B2, ATP1B3, ATP2B1, ATP6V0A4, ATP8A1, B3GAT1, B3GNT5, B3GNT6, B3GNT7, B4GALNT4, BAALC, BAAT, BACE2, BARX1, BARX2, BATF3, BCAS1, BCAT1, BCL2L14, BCL2L15, BCL7A, BEND6, BEST1, BEX2, BEX5, BGN, BHLHE22, BHMT2, BICC1, BIRC3, BMAL2, BMP3, BMP4, BMP5, BNC2, BPIFA1, BPIFB1, BRSK1, BUB1B-PAK6, C10orf143, C10orf95, C12orf75, C14orf93, C18orf54, C1QA, C1QB, C1QC, C1QTNF6, C1R, C1S, C1orf116, C1orf159, C1orf21, C1orf210, C2CD4B, C3AR1, C3orf70, C4BPA, C5, C5AR1, C5AR2, C6orf136, C7, C9orf152, CA12, CA2, CABYR, CACFD1, CACNA1D, CACNA1H, CACNA2D2, CALD1, CALHM6, CALML4, CAMSAP3, CAPN5, CAPN8, CAPN9, CAT, CATSPERT, CBLB, CBR1, CBR3, CCDC102B, CCDC110, CCDC144A, CCDC148, CCDC24, CCDC68, CCDC71L, CCDC80, CCDC97, CCL11, CCL20, CCL4, CCL8, CCN1, CCN4, CCN5, CCR4, CCR7, CD109, CD163, CD163L1, CD207, CD274, CD28, CD300E, CD68, CD69, CD7, CD84, CD99, CDA, CDCA7, CDCP1, CDH13, CDH2, CDHR3, CDKL2, CEBPA, CELF4, CELSR2, CENPV, CEP295NL, CES1, CFAP221, CFAP65, CFTR, CHGA, CHIT1, CHKA, CHRM3, CHRNA5, CHST1, CHST15, CHST2, CIDEB, CILP, CILP2, CKB, CLDN1, CLDN10, CLDN18, CLDN2, CLDND1, CLEC3B, CLEC4D, CLEC5A, CLIC2, CLIC5, CLIC6, CLMP, CLSTN2, CLUL1, CMBL, CMKLR1, CNFN, CNKSR1, CNTN1, CNTN4, COL10A1, COL11A1, COL12A1, COL14A1, COL15A1, COL16A1, COL1A1, COL1A2, COL24A1, COL28A1, COL3A1, COL4A3, COL4A4, COL5A1, COL5A2, COL5A3, COL6A2, COL6A3, COL7A1, COL8A2, CORO6, COXFA4L3, CPAMD8, CPE, CPEB1, CPNE7, CPS1, CPT1C, CPTP, CPXM1, CPXM2, CPZ, CRABP2, CRB3, CREB3L1, CREB3L4, CRISPLD2, CRLF1, CRTAC1, CRYM, CSMD2, CTHRC1, CTLA4, CTNND2, CTSB, CTSE, CTSK, CTSL, CTSV, CTSW, CTTNBP2, CUZD1, CXADR, CXCL10, CXCL11, CXCL12, CXCL14, CXCL9, CYB5A, CYP1B1, CYP24A1, CYP27C1, CYP2B6, CYP2C18, CYP2S1, CYP3A5, CYP4B1, CYP4F12, CYP4F3, CYP4X1, CYSTM1, DAAM2, DACH1, DACT1, DCLK1, DDAH1, DDC, DDIT4, DDIT4L, DDR1, DEFB1, DEGS2, DEPP1, DGKI, DHRS1, DIO2, DIPK1B, DLX3, DMRTA1, DNAH7, DNAJC22, DNALI1, DNER, DNM1, DNMBP, DOC2A, DOCK8, DOK4, DOK5, DPM3, DPT, DSE, DUOX2, DUSP5, DVL1, E2F1, E2F5, EBF1, EBF2, ECM1, EFNB1, EFNB3, EGF, EGLN3, EID3, EIF1AY, ELAPOR1, ELFN2, EMILIN2, EMP1, ENC1, ENO3, ENPP1, ENPP5, ENTPD2, ENTPD3, ENTREP1, EOMES, EPB41L3, EPB41L4B, EPHB1, EPHB3, EPHX1, EPOP, EPS8L1, ERAP2, ERBB3, ERLN, ERN2, ERO1A, ESM1, ESPN, ESRRG, ESYT3, ETV4, ETV5, EVA1A, EVI2A, EXOSC5, EXPH5, EYA2, F12, F13A1, F2RL3, F5, FABP3, FAIM2, FAM167A, FAM177B, FAM184A, FAM221A, FAM3B, FAM3D, FAM47E, FAP, FAXDC2, FBLN2, FBN1, FBXL16, FBXO2, FBXO32, FCGR2A, FCGR2B, FCGR2C, FCGR3A, FCGR3B, FCRL5, FDFT1, FERMT1, FERMT2, FGA, FGB, FGF1, FGF18, FGF7, FGFBP1, FGFR1, FGFR2, FGFR3, FGFR4, FGG, FHOD3, FIBIN, FJX1, FKBP5, FLNC, FLRT2, FMNL1, FMO1, FMO5, FMOD, FN1, FNDC1, FOLR1, FOSB, FOSL1, FOSL2, FOXA2, FOXA3, FOXD2, FOXJ1, FOXO4, FOXO6, FOXP4, FPR1, FPR3, FRAS1, FREM2, FRMD6, FSD1L, FTH1, FUT2, FXYD2, FXYD3, FYB1, FZD3, G6PD, GADD45G, GALE, GALNT12, GALNT15, GALNT3, GAREM1, GAS1, GATA6, GBP1, GCLC, GCLM, GDF15, GEM, GFPT2, GGTLC1, GIPC2, GJA1, GJA5, GJB1, GJB2, GJC2, GKN2, GLB1L, GLDN, GLI1, GLRX, GLT8D2, GMDS, GOLGA6L9, GOLT1A, GPC3, GPC4, GPC6, GPD1L, GPER1, GPM6A, GPR135, GPR143, GPR160, GPR183, GPR78, GPRC5B, GPRC5C, GPRIN2, GRB14, GRB7, GREB1L, GREM1, GRIP1, GSTO2, GXYLT2, GZMB, H1-4, H1-5, H2AC8, H2BC8, HABP2, HAS3, HAVCR2, HBA1, HBA2, HBB, HES1, HES6, HHIP, HHIPL2, HHLA2, HID1, HIF3A, HIGD1B, HILPDA, HLA-DRB5, HMGA2, HNF1B, HOMER2, HOOK1, HOXC10, HOXC6, HP, HPGD, HRH2, HSD11B1, HSD11B2, HSD17B6, HSPA12A, HTRA3, HYCC1, ICOS, IFI6, IFNGR1, IFT172, IGF2, IGFBP3, IGFBP6, IGFN1, IGLL5, IGSF3, IGSF9, IL12RB1, IL15, IL18R1, IL1B, IL1R2, IL20RB, IL2RA, IL31RA, IL33R, IL6, ILDR1, IMMP1L, INAVA, INHBA, INPP5J, INS-IGF2, INTS1, IRAK2, IRX3, IRX5, ISLR, ITGA10, ITGA11, ITGA5, ITGB3, ITGB8, ITIH4, ITPKA, ITPRIP, ITPRIPL1, JAK3, JAKMIP1, JAKMIP2, JAKMIP3, JCAD, JCHAIN, JUND, KATNAL1, KAZALD1, KCNAB1, KCNAB3, KCND2, KCNE1, KCNE3, KCNE4, KCNJ11, KCNJ15, KCNK5, KCNQ1, KCTD14, KDF1, KDR, KIAA0319, KIAA1614, KIAA1755, KICS2, KIF12, KISS1R, KLC4, KLF5, KLF6, KLF9, KLHDC7B, KLHL17, KLK11, KLK7, KLK8, KLRD1, KMO, KRT4, KRT6A, KSR2, KYNU, LACC1, LAD1, LAMB1, LAMC2, LAMP3, LAMP5, LARGE2, LCA5L, LEPR, LGALS4, LGR4, LILRA6, LILRB1, LILRB4, LILRB5, LIPH, LMNTD2, LMTK1, LOC102724594, LONRF3, LOX, LOXL2, LPAR1, LPAR3, LPL, LRRC15, LRRC17, LRRC2, LRRC36, LRRC47, LRRC56, LRRC73, LRRC75B, LRRN4CL, LSR, LUM, LUZP2, LY6K, LYPD3, LYPD6B, MAB21L4, MAF, MAFB, MAL2, MAMDC2, MANSC1, MAP1A, MAP1B, MAPK10, MAPK8IP1, MAPK8IP2, MARCKSL1, MB21D2, MBIP, ME1, MECOM, MEDAG, MEGF6, MEIS3, MEOX2, MEX3A, MFAP5, MGAT3, MGST2, MIB2, MIPOL1, MME, MMEL1, MMP11, MMP12, MMP15, MMP17, MMP19, MMP2, MMP28, MMP7, MMP9, MMRN1, MN1, MORN1, MPP1, MRGPRF, MRPL12, MS4A14, MS4A8, MSANTD2, MSC, MSN, MSR1, MST1R, MT1F, MT1G, MT2A, MTURN, MTUS1, MUC13, MUC16, MUC2, MUC21, MUC5AC, MUC5B, MUCL3, MUTYH, MXRA5, MYC, MYCL, MYEOV, MYH3, MYLIP, MYO1G, MYOCD, MYOM1, MYORG, MYRF, NAMPT, NAPSA, NCAM1, NCKAP5, NDRG2, NEB, NECTIN3, NEFH, NEIL3, NETO2, NEURL1B, NEXN, NFATC1, NFIA, NFIL3, NID2, NKX2-1, NKX3-1, NLGN4X, NLRP2, NMNAT2, NOS3, NOX4, NPR1, NPTX1, NQO1, NR2F1, NR2F6, NR3C2, NR4A3, NRG1, NRK, NRXN2, NRXN3, NT5DC3, NTN1, NTNG2, NUP205, NYNRIN, OCLN, OGN, OLFM1, OLFM4, OLFML2B, OLR1, OMD, ONECUT1, ONECUT2, OPN3, OSGIN1, P2RX7, P3H2, PAK4, PALM3, PANX2, PAQR8, PARVB, PARVG, PATZ1, PAX5, PBLD, PCDH1, PCOLCE, PCP4, PDCD1LG2, PDE7B, PDGFRA, PDLIM3, PDLIM5, PDPN, PEX10, PEX11A, PFKFB4, PFKP, PGBD5, PGC, PHACTR3, PHETA1, PHGR1, PHLDA2, PHLDB2, PHOSPHO2, PHYHD1, PI15, PID1, PIGR, PIK3C2G, PIM2, PIP5K1B, PIR, PITX2, PIWIL4, PKHD1, PKIA, PKIB, PKN3, PKP1, PKP2, PLA2G10, PLA2G1B, PLA2G2A, PLA2G2D, PLA2G4F, PLAC8, PLAU, PLCXD3, PLEKHA6, PLEKHB1, PLIN2, PLLP, PLOD2, PLPP4, PLS1, PLXNA2, PLXNB3, PLXNC1, PMAIP1, PNMA3, PNPLA2, PODNL1, POF1B, POLR3G, PON3, POSTN, POU2AF3, PPFIBP2, PPIL6, PPP1R1B, PPP1R1C, PPP2R2C, PRDM16, PRG4, PRKCI, PRKCZ, PRKG2, PROM1, PRR15L, PRR4, PRR5-ARHGAP8, PRRX1, PRRX2, PRSS12, PRUNE2, PSCA, PSTPIP1, PTCH1, PTGER3, PTGR1, PTMS, PTN, PTPN13, PTPN22, PTPRD, PTPRU, PTPRZ1, PTRHD1, PTX3, PUDP, PWWP3B, PYGL, PYHIN1, RAB17, RAB25, RAB26, RAB27B, RAB31, RAB3B, RAB42, RAMAC, RAP1GAP, RASGEF1A, RASGRF1, RASGRF2, RASSF7, RASSF9, RAVER2, RBP4, RCN3, REG1A, REG4, RENBP, REP15, REPS2, RGMA, RGP1, RGS1, RGS11, RGS16, RGS4, RHOBTB1, RHOV, RIC3, RIMKLA, RIMKLB, RIMS2, RIPK4, RIPOR3, RNASE4, RND1, RNF128, RNF183, RNF212, RNF223, RNF39, ROBO2, ROGDI, ROR2, RORB, RPA4, RPP21, RPS28, RRAS2, RSPO3, RTKN2, RTL8A, RTN2, S100A12, S100A8, S100A9, SAA1, SAA2, SACK1A, SACS, SALL2, SALL4, SAMD4A, SAMHD1, SAMSN1, SBK1, SCEL, SCG2, SCGB3A2, SCN3A, SCN8A, SCNN1B, SCNN1G, SCTR, SCUBE3, SCX, SDC4, SDR42E1, SEC14L6, SELENBP1, SELENOW, SEMA3A, SEMA3B, SEMA3D, SEMA3E, SERPINA1, SERPINA3, SERPINE1, SERPINE2, SERTAD4, SFRP2, SFRP4, SFTPA1, SFTPA2, SFTPB, SFTPC, SFTPD, SGCA, SGCD, SGIP1, SGK2, SH2D4A, SH3BGRL2, SH3BP5L, SH3PXD2B, SH3RF1, SH3RF2, SHB, SHC3, SHH, SHISAL2A, SHOX2, SHROOM2, SHROOM3, SIGLEC10, SIGLEC9, SIRAL2, SIRPB2, SIX1, SIX4, SLC11A1, SLC12A2, SLC16A1, SLC16A10, SLC16A12, SLC16A3, SLC16A6, SLC19A3, SLC1A3, SLC1A7, SLC25A29, SLC26A4, SLC26A9, SLC28A3, SLC2A1, SLC2A12, SLC2A3, SLC2A5, SLC35E2B, SLC35G2, SLC41A1, SLC44A3, SLC44A4, SLC44A5, SLC45A3, SLC46A2, SLC4A4, SLC5A8, SLC60A1, SLC6A20, SLC7A11, SLC7A4, SLC9A1, SLIT3, SLITRK4, SLITRK5, SMAD6, SMAD9, SMAGP, SMAP2, SMIM24, SMIM31, SMOC2, SMPD3, SNAI2, SNCG, SNORC, SOD2, SORCS2, SORL1, SOX11, SOX13, SOX6, SOX9, SPA17, SPAG17, SPARC, SPATA17, SPDEF, SPEG, SPHK1, SPINK1, SPIRE2, SPOCD1, SPOCK1, SPP1, SPRED3, SPRR1B, SPTB, SPTLC3, SRGN, SRPK3, SRPX2, SRRM3, SRXN1, SSC5D, SSR3, ST14, ST6GALNAC1, STAB1, STAP1, STARD10, STAT4, STAT5A, STC1, STC2, STEAP1B, STK32B, STON1, STON1-GTF2A1L, STOX1, STX19, SUCNR1, SUGCT, SULF1, SULF2, SULT1C2, SUSD2, SUSD4, SVEP1, SVIP, SYT12, SYT8, SYTL2, SYTL3, TAGLN, TASL, TBC1D10B, TBX15, TCHH, TCN1, TDO2, TDRP, TEF, TENM3, TFEC, TFF1, TFF3, TGFB3, TGFBI, TGFBR1, THBS1, THBS2, THEM6, THY1, THYN1, TIAM1, TICAM2, TIMP3, TINAGL1, TIPARP, TJP3, TKT, TLCD4, TM6SF1, TMED7-TICAM2, TMEM143, TMEM158, TMEM179B, TMEM200A, TMEM220, TMEM238, TMEM243, TMEM37, TMEM38A, TMEM45A, TMEM52, TMEM54, TMEM80, TMEM98, TMIGD3, TMPRSS2, TMPRSS3, TMPRSS4, TMPRSS6, TMSB4Y, TNC, TNFAIP2, TNFAIP3, TNFAIP6, TNFRSF11B, TNFRSF19, TNFRSF9, TNFSF9, TNIP3, TNNC2, TNNI2, TNNI3, TNNT1, TNS3, TNS4, TOX3, TRAPPC4, TRIL, TRIM2, TRIM29, TRIM31, TRIM39-RPP21, TRIM45, TRIM65, TRNP1, TRPC6, TRPV4, TSEN34, TSHZ3, TSPAN1, TSPAN12, TSPAN13, TSPAN32, TSPAN7, TSPAN8, TSPOAP1, TST, TSTD1, TTC22, TUBB2B, TVP23A, TWIST1, TXN, TXNRD1, TYMP, UBE2J2, UBTD1, UBXN10, UCHL1, UCN, UGDH, UGT8, UNC5C, UNC5CL, UPK3BL1, UQCC5, USH1C, USP44, VCAM1, VCAN, VEGFA, VEGFD, VEPH1, VGLL3, VIL1, VILL, VNN1, VSIG1, VSIG2, VTCN1, VWA1, VWA2, WFDC1, WNT4, XDH, XIRP1, XK, YWHAG, ZBTB16, ZFP36, ZFPM1, ZFPM2, ZNF14, ZNF185, ZNF211, ZNF219, ZNF322, ZNF419, ZNF428, ZNF443, ZNF444, ZNF469, ZNF521, ZNF552, ZNF573, ZNF69, ZNF710, ZNF749, ZNF750, ZNF784, ZNF790, ZNF816-ZNF321P, ZNF837, ZNF865, ZNF888

Column: 12967_2023_4086_MOESM3_ESM.xls-Supp_Table_2-Unnamed_2
Genes (452): ABCA12, ABO, ACAN, ACE2, ACOXL, ADAM12, ADAMDEC1, ADAMTS16, ADAMTS4, ADAMTS8, ADCY5, ADGRF1, ADGRV1, ADM, ADRA2A, AGER, AGR2, AGR3, AIM2, AKR1B10, AKR1C1, AKR1C2, AKR1C3, AKR7A3, AKR7L, ALDH3A1, ALPK2, AMN, ANGPTL4, AOC1, APCDD1L, APOD, AQP1, AQP3, AQP4, AQP5, AQP7, AREG, ARHGEF4, ASCL1, ASPN, ATF3, ATG9B, ATP10B, ATP1B1, ATP6V0A4, B3GAT1, B3GNT6, B3GNT7, B4GALNT4, BAALC, BAAT, BARX1, BARX2, BCAS1, BCL2L15, BHMT2, BMP3, BPIFA1, BPIFB1, C1orf116, C4BPA, C7, C9orf152, CA12, CA2, CABYR, CACNA2D2, CAPN9, CATSPERT, CBR1, CBR3, CCDC144A, CCL11, CCL20, CD207, CDA, CDHR3, CDKL2, CES1, CFAP221, CFAP65, CFTR, CHGA, CHIT1, CHRM3, CHRNA5, CHST1, CILP, CILP2, CLDN10, CLDN18, CLDN2, CLIC6, CLSTN2, CMBL, COL10A1, COL11A1, COL12A1, COL1A1, COL28A1, COL3A1, COXFA4L3, CPS1, CRABP2, CRLF1, CRTAC1, CRYM, CSMD2, CTHRC1, CTNND2, CTSE, CTSV, CXCL10, CXCL11, CXCL14, CXCL9, CYP24A1, CYP27C1, CYP2B6, CYP2C18, CYP3A5, CYP4B1, CYP4F12, CYP4F3, CYP4X1, DDC, DDIT4L, DEFB1, DEGS2, DIO2, DLX3, DMRTA1, DNAJC22, DNER, DOC2A, DUOX2, EGF, EGLN3, EIF1AY, ELAPOR1, ELFN2, ENO3, ERN2, ESM1, ESPN, ESRRG, ESYT3, EYA2, F5, FAIM2, FAM167A, FAM177B, FAM3B, FAM3D, FCGR3B, FCRL5, FGA, FGB, FGF18, FGFBP1, FGFR3, FGG, FHOD3, FMO5, FNDC1, FOLR1, FOSB, FOSL1, FOXA2, FOXA3, FOXJ1, FREM2, FUT2, FXYD2, FXYD3, GDF15, GEM, GGTLC1, GJB1, GJB2, GKN2, GLDN, GPC6, GRB14, GREB1L, GREM1, GZMB, H2AC8, H2BC8, HABP2, HAS3, HBA1, HBA2, HBB, HES6, HHIP, HHIPL2, HHLA2, HIF3A, HMGA2, HOXC10, HOXC6, HP, HPGD, HSD17B6, IGF2, IGFBP3, IGFBP6, IGFN1, IGLL5, IL1R2, IL31RA, IL6, IRX5, ITGA11, ITGB8, ITPKA, JAKMIP3, JCHAIN, KCND2, KCNE4, KCNJ11, KCNJ15, KIAA0319, KIF12, KISS1R, KLHDC7B, KLK11, KLK7, KLK8, KRT4, KRT6A, LAMP3, LGALS4, LIPH, LPAR3, LRRC15, LRRC36, LUZP2, LY6K, LYPD3, LYPD6B, MAB21L4, MAMDC2, MAPK8IP2, MEDAG, MEX3A, MFAP5, MMEL1, MMP11, MMP12, MMP28, MMP7, MMP9, MS4A8, MT1G, MUC13, MUC16, MUC2, MUC21, MUC5AC, MUC5B, MUCL3, MYEOV, MYOCD, MYRF, NAPSA, NCAM1, NEFH, NEIL3, NLRP2, NMNAT2, NPTX1, NQO1, NR4A3, NRK, NTN1, OGN, OLFM4, OMD, ONECUT1, ONECUT2, OSGIN1, PALM3, PAX5, PCP4, PGC, PHACTR3, PHGR1, PI15, PIGR, PIK3C2G, PITX2, PKHD1, PKP1, PKP2, PLA2G10, PLA2G1B, PLA2G2A, PLA2G2D, PLA2G4F, PLAU, PLCXD3, PLPP4, PLXNB3, PNMA3, PODNL1, POF1B, PON3, POSTN, PPP1R1B, PPP2R2C, PRDM16, PRG4, PROM1, PRRX2, PRSS12, PRUNE2, PSCA, PTN, PTPRZ1, PWWP3B, RAB3B, RAP1GAP, RASGRF1, RASSF9, RBP4, REG1A, REG4, RHOV, RIMS2, RND1, RNF128, RNF183, RNF212, RNF39, ROBO2, RPS28, RSPO3, S100A12, S100A8, S100A9, SAA1, SAA2, SACK1A, SALL4, SCEL, SCG2, SCGB3A2, SCN3A, SCN8A, SCTR, SCUBE3, SEC14L6, SEMA3A, SEMA3E, SERPINA3, SERPINE1, SERTAD4, SFRP2, SFRP4, SFTPA1, SFTPA2, SFTPB, SFTPC, SFTPD, SGCA, SH3RF2, SHH, SHOX2, SIX1, SLC16A12, SLC1A7, SLC26A4, SLC26A9, SLC28A3, SLC2A5, SLC44A4, SLC44A5, SLC46A2, SLC5A8, SLC60A1, SLC6A20, SLC7A11, SLITRK4, SLITRK5, SMIM24, SMIM31, SNCG, SORCS2, SOX11, SOX9, SPAG17, SPDEF, SPINK1, SPOCK1, SPP1, SPRR1B, SPTB, SRPK3, SRXN1, ST6GALNAC1, STC1, SULF1, SUSD2, SUSD4, SYT12, SYT8, TBX15, TCHH, TCN1, TDO2, TFF1, TFF3, THBS2, TMEM158, TMPRSS3, TMPRSS4, TMPRSS6, TNC, TNNC2, TNNI2, TNNI3, TNNT1, TNS4, TOX3, TRIM29, TRIM31, TRNP1, TSPAN1, TSPAN7, TSPAN8, TUBB2B, TWIST1, UBXN10, UCHL1, UGT8, UNC5CL, USH1C, VEGFD, VEPH1, VIL1, VNN1, VSIG1, VSIG2, VTCN1, WNT4, XDH, XIRP1, ZBTB16, ZNF750

Column: 12967_2023_4086_MOESM4_ESM.xls-GenesCentroid-Gene
Caption: (Additional file 1: Fig. S3). First, tumors were ranked according to the expression of miR-**4**  Additional file 4: Table S3: 150 genes and centroids values determined by WISP
Genes (139): ADAM12, ADGB, ADH1B, AGER, AHNAK2, ALOX15, ANKFN1, AQP4, AQP5, ASPN, BPIFB1, C16orf89, C1orf116, C5orf46, C9orf152, CA4, CDHR3, CDHR4, CFAP157, CFAP221, CFAP276, CHST9, CILP, CILP2, CIMIP1, CLDN18, CLDN2, CLU, COL11A1, COL12A1, COL1A1, COL1A2, COL3A1, COL5A2, COMP, CRTAC1, CSF3, CTHRC1, CTSE, CYP24A1, CYP4B1, DMRTA1, DNAH10, DNAH12, DNAH9, DOK4, ECT2L, ELAPOR1, ENPP1, ERICH3, FABP4, FCN3, FGFR3, FNDC1, FOLR1, GGT6, GGTLC1, GJB2, GKN2, GPM6A, GREM1, GSTA2, HNF1B, HOATZ, IGFBP3, INAVA, INHBA, IRX5, ITGA11, KCND2, KCNJ11, KIAA2012, KIF12, KIF26B, KRT6A, LOXL2, LRRC15, LRRC46, LTF, MAP3K19, MEDAG, MMP11, MNX1, MS4A8, MUC16, MYRF, NETO1, NID2, NR0B2, PALM3, PEBP4, PGC, PIGR, PLA2G4F, PLAU, PLLP, PLPP4, POSTN, PPP1R1B, PRR15L, RAP1GAP, RND1, RSPH4A, SACK1A, SCARA5, SCGB1A1, SCGB3A1, SCTR, SELENBP1, SFRP2, SFTPA1, SFTPA2, SFTPC, SHH, SHOX2, SLC2A5, SLC44A4, SLC44A5, SLC4A4, SLC6A4, SNTN, SOX11, SPMIP6, SPP1, STAB2, SULF1, THBS2, TMEM100, TMEM125, TMEM158, TNIP3, TNNT1, TUBB3, TWIST1, VCAN, VEGFD, VIPR1, VSIG2, ZBBX

Column: 12967_2023_4086_MOESM2_ESM.xlsx-Feuil1-Unnamed_1
Caption: had lobectomy as surgical procedure with extend lymph-node dissection. The median follow-up duration was 4**2**  Additional file 2: Table S1. Molecular alteration in the cohort
Genes (15): AKT1, BRAF, CTNNB1, DDR2, EGFR, ERBB2, ERBB4, KRAS, MAP2K1, NRAS, PIK3CA, PTEN, SMAD4, STK11, TP53
